Paper: PMC7775797
Source: Rummagene, which extracts columns of genes from supplementary tables. Genes are given as human symbols even where the study used another organism, and not in the table's order.

Column: 10529_2020_Article_3060.nxml--Groups
Caption: mice per group were considered and immunized subcutaneously at the footpad three times at **2**  Mice immunization program for Nef antigenG1G2G3G4G5G6G7G8G9G10G11G12G13G14G15
Genes (8): GPANK1, C6orf47, WHR1, PPT2, BAG6, MSH5, CLIC1, PRB3
